Paper: PMC5890626
Gene lists read by software from the paper's tables and supplementary files (Rummagene). Names were converted to human gene symbols, whatever the organism studied; row order is not kept.

Column: annrheumdis-2017-212454supp003.xlsx-cis-eQTL_results_MDMs_SSc-Ensembl_Gene_ID
Genes (176): ALG3, USP49, RGPD8, LTBR, KCNK5, LRRC37A2, DTX2, SCIN, EXOSC6, CPSF1, PDSS2, TRIM4, UBE2C, SRP72, RPL9, SRGAP2C, NOP10, SIRPB1, POMZP3, ZNF502, TDRD3, AMZ1, DRC8, GP1BA, ZNF100, PVALB, DECR2, ZNF132, ATP6V1E2, GSTT2B, FEZ2, NPHP3, PLEKHA1, ERAP2, HLA-DQA2, AKR1C1, ZSWIM7, XPNPEP3, DNPH1, HLA-DQA1, TTC39B, ADAMDEC1, PIBF1, SLC35F2, SRR, ZNF506, CEP192, TRAPPC4, MANBA, DYNLT5, CEACAM21, ATP23, SLC25A13, U2AF1L4, FLYWCH1, STXBP4, MS4A14, ACCS, MMP1, CRYZ, SIGLEC5, MFGE8, TMEM9, F5, NMRK1, TNRC6A, SPATA20, ROGDI, TRIM66, VNN1, RABIF, ZNF266, PMF1-BGLAP, NUDT2, FBN2, DCTN5, ARL14EP, C4orf33, ZNF718, SIRAL2, HLA-DQB1, PELP1, PWP2, DGCR6, GATD3, PEX6, PPIL3, ARHGAP32, JUP, DNAJC8, AP1S3, ANAPC13, BLTP3A, POFUT3, TMEM120A, TNFRSF10A, CPNE1, WASHC1, HLA-DRB1, WDR6, GALNT12, MYO1C, YBEY, ZFAND2A, A4GALT, GSDMA, TRPT1, NUDT12, ZBTB18, SERPINI1, DDTL, PRMT6, SNX19, CDC42EP1, CLHC1, CYP1B1, DYNC2I1, ARL17B, MAP1S, ELP5, THNSL2, NBPF3, RMDN1, ICOSLG, IFI27L1, AFAP1, ADK, ATG10, SLC68A1, COPG2, NT5C3B, SLC12A5, LMBR1, PRDX2, DDX11, TUBB2B, RAD51C, FAM13B, XRRA1, EMC3, CLBA1, PCYOX1L, NAA15, IGHMBP2, DCSTAMP, ZNF586, VARS2, CBX8, FUCA1, SNX16, MIER3, GPX7, ATP9B, NQO2, SULT1A2, RPS27L, ANXA5, RPS26, SETD9, LGALS2, MXRA7, HLA-DRB5, APOBEC3C, TSPAN33, TMEM220, MGMT, MAN2C1, VMO1, GPR27, LIAT1, RPH3AL, ARPIN, ARHGEF40, PHB1, GSTM3, ZFP82

Column: annrheumdis-2017-212454supp003.xlsx-cis-eQTL_results_MDMs_SSc-HGNC_gene_symbol
Genes (174): DRC8, TSPAN33, ZNF100, LMBR1, SLC25A13, TMEM9, NQO2, DYNLT5, POMZP3, SNX16, JUP, SLC12A5, AP1S3, NT5C3B, SULT1A2, ADK, PHB1, MGMT, FEZ2, LGALS2, PRMT6, ZNF132, YBEY, ZFAND2A, CRYZ, ATP23, ATP9B, MAP1S, AFAP1, MAN2C1, TRIM66, THNSL2, ADAMDEC1, GATD3, PEX6, TRAPPC4, TRIM4, FUCA1, NPHP3, PPIL3, RAD51C, VNN1, HLA-DRB1, CDC42EP1, MMP1, GPR27, USP49, FLYWCH1, TMEM220, GSTT2B, TTC39B, SLC35F2, LTBR, APOBEC3C, NUDT2, GSTM3, MIER3, CPNE1, ZSWIM7, SRR, NBPF3, SERPINI1, GSDMA, RPS27L, MS4A14, ZBTB18, RPS26, SRP72, ICOSLG, TNRC6A, XPNPEP3, ZNF502, ZNF586, RGPD8, LIAT1, SLC68A1, POFUT3, PDSS2, HLA-DRB5, LRRC37A2, TRPT1, DCTN5, DTX2, COPG2, ANXA5, PELP1, ELP5, DCSTAMP, SIRPB1, NOP10, NUDT12, TDRD3, ZFP82, DGCR6, ATP6V1E2, A4GALT, FBN2, CEACAM21, GP1BA, AMZ1, RPL9, HLA-DQA1, ALG3, ACCS, EXOSC6, ZNF266, ROGDI, STXBP4, SCIN, SIRAL2, RMDN1, ATG10, DDTL, MXRA7, TNFRSF10A, ARL17B, ZNF718, UBE2C, RPH3AL, PMF1-BGLAP, PIBF1, PWP2, ERAP2, SETD9, DDX11, HLA-DQA2, U2AF1L4, GPX7, MANBA, C4orf33, F5, NMRK1, ARL14EP, SRGAP2C, KCNK5, DYNC2I1, CYP1B1, PLEKHA1, CEP192, ARHGAP32, EMC3, HFE, CBX8, ARHGEF40, CLBA1, FAM13B, VMO1, SNX19, DNAJC8, RABIF, PVALB, CPSF1, ANAPC13, CLHC1, ZNF506, DNPH1, VARS2, PRDX2, XRRA1, TMEM120A, IFI27L1, GALNT12, DECR2, WDR6, SPATA20, PCYOX1L, IGHMBP2, MFGE8, NAA15, HLA-DQB1, MYO1C, TUBB2B, AKR1C1, BLTP3A

Column: annrheumdis-2017-212454supp003.xlsx-SSc-reported_genes-Gene_Symbol
Genes (62): IRF7, SCN4A, EPB41L4A, PRDM1, TNFSF4, CAV1, SAMD9L, KIAA0319L, BLK, HK3, TTN, GRB10, CSK, TNFAIP3, SLC12A8, LRRC3C, TMEM209, PPFIA2, CD247, POLG, EHF, UBE2W, BLTP3A, TERT, COL4A4, HLA-DPA1, TMPRSS9, ASPM, IRF8, HLA-DRB1, JAZF1, ZNF492, PROK1, PMM1, HLA-DRA, ITGAM, SRCAP, STAB1, IKZF3, TDG, STAT4, PXK, AVPI1, CLEC12A, ATG5, DSP, SERPINB11, MUC7, RASAL1, TMPRSS3, WFS1, RHOB, SOX5, DNPEP, HLA-DQB1, TNIP1, TNPO3, SLC36A2, PSORS1C1, RPL41, BANK1, NOTCH4

Column: annrheumdis-2017-212454supp005.xlsx-GSDMA_cis-eQTL-Unnamed_3
Genes (5): PSMD3, GSDMA, GSDMB, ORMDL3, IKZF3
